Source: Rummagene, which extracts columns of genes from supplementary tables. Genes are given as human symbols even where the study used another organism, and not in the table's order.

Genes (38): OCIAD2, SLC8A3, NCAN, KCNJ10, HOXA10, ATP1A2, ARHGEF7, GJB2, LIX1, CNDP1, MTAP, RARRES1, SLC1A2, GBP3, CDKN2A, HOXC6, POSTN, CXCL12, ELOVL2, TMEFF2, SPX, ALPK2, FGFR3, HLA-DRB4, IRX1, NEUROD1, NDRG2, NPNT, AIF1L, FAM107A, RYR3, GNAS, TUSC1, GPR37, UCHL1, SLC4A4, RPS11, HOPX
Column: 1476-4598-9-234.nxml--Unnamed_1
Caption: responders with a p-value <0.05 and a fold change >1.5 (Additional file 1 Table S**7**)  Most differentially expressed genes between responders and non-responders to first-line chemotherapyGene symbolATP1A2LIX1HLA-DRB4AIF1LSLC4A4GBP3KCNJ10C12orf39NCANNPNTFAM107ARYR3GNASELOVL2SLC1A2CNDP1HOPXGPR37FGFR3NDRG2POSTNGJB2MALAT1KLRC1///KLRC2IRX1RPS11ALPK2CDKN2ARARRES1TMEFF2OCIAD2HOXC6HOXA10ARHGEF7CXCL12NEUROD1TUSC1SLC8A3UCHL1MTAP

Genes (55): AMER2, MAPK1, SYT13, FNDC3B, ITPRIP, SLC10A3, MANF, NCAN, ERBB3, BCAN, CASP7, HCCS, SFT2D2, VXN, WSCD1, CLIC1, PLP1, STMN4, TIPIN, SOX8, MPPED2, NSG2, FUT9, COMMD4, DNM3, MYT1L, BNC2, TMEFF2, PDIA3, ETNPPL, RAB27A, C3orf70, LMNA, OMG, CD276, TMEM178A, PPIB, SNAP91, DTNA, UGT8, SHC1, CNTN1, OLIG1, DYNC1I1, PI4K2A, SLC24A3, CNIH4, CRISPLD1, PHACTR3, ANKS1B, TMOD3, CSPG5, MRPS30, FGF13, SH3GL3
Column: 1476-4598-9-234-S1.XLS-Table_S2-Gene_Symbol
Caption: terms of PFS. Patients were considered as responders to radiotherapy if the PFS was >**1**  Additional file 1Additional Tables. Table S1. Patients' clinical characteristics, MGMTP status and classification according to the Phillips and Verhaak classifications. Table S2. Centroid-based classifier generating the three groups of gliomas in the present study. Table S3. Complete list of minimal common regions and clones with a p-value <0.05 in responders and non-responders to radiation therapy. Genes located in these loci and their corresponding expression p-values are shown. Table S4. List of 1000 genes most differentially expressed between responders and non-responders to radiotherapy (500 genes up-regulated in responders and 500 genes up-regulated in non-responders). Table S5. List of gene sets with a hypergeometric p-value <0.05 in responders and non-responders to radiotherapy. Table S6. Complete list of minimal common regions and clones with a p-value <0.05 in responders and non-responders to first-line chemotherapy. Genes located in these loci and their corresponding expression p-values are shown. Table S7. List of 1000 genes most differentially expressed between responders and non-responders to first-line chemotherapy (500 genes up-regulated in responders and 500 genes up-regulated in non-responders). Table S8. List of gene sets with a hypergeometric p-value <0.05 in responders and non-responders to first-line chemotherapy  Click here for file

Genes (566): PLEK, PCDHB16, PTPRC, OSBPL11, IQGAP2, PFKFB4, KCNE3, CTSH, CDK6, TMCC3, GIMAP4, SFMBT2, WSB1, TBC1D8B, PITPNC1, CHSY1, STAT1, PRKAA2, LIPA, CYP27B1, RASGEF1A, TBXAS1, GRIK3, NAMPT, MAP7, FGL2, PTPN13, VWF, CXCL12, MS4A6A, COL8A2, ADCY7, AOAH, CHPT1, ARL4C, ADSS1, ASNS, CLEC7A, COLEC12, HHEX, SMPDL3A, CAAP1, TGIF1, TMEM64, NEBL, ANLN, PLXDC2, HLA-E, NDN, ITGA9, PRPF38B, BHLHE40, GIMAP7, CYBB, MCHR1, NRN1, PRKCB, ITGB2, CTSS, LHX9, SLC25A37, BIRC3, PLPPR5, EXOSC3, TFEC, PSIP1, SFPQ, CCT2, TLR8, FAM3C, CD84, SRSF11, STK17A, ERAP2, LRRC4C, PSME4, FBN2, PALMD, RIT2, LACC1, EPB41L3, MEOX2, ARHGAP6, MDFIC, LILRB1, PIP4K2A, GBE1, ABHD6, KANSL1L, RECK, ADM, PARVG, EPB41L4A, CSF1R, GSAP, C1QC, CFD, MYO5C, SGK3, CTSZ, ST6GALNAC3, HAVCR2, NUDT5, GPR34, DPP10, HCK, CMKLR1, IFIT3, CDK5RAP2, ARHGAP22, BCAT1, CDC42SE2, PIEZO2, MBNL2, OPA1, CRIP1, TM6SF1, FRMD4B, SPMIP6, CAPRIN2, WDR5B, EVI2B, HLA-DQA1, FMO5, LGMN, HNRNPA2B1, ZNF638, B3GNT2, RGS18, SELPLG, DTX3, PDLIM5, GOLGA4, CERCAM, PLPP2, GCA, TAGAP, ANKRD37, KCNA2, FLI1, JAM3, ADAM28, ARRDC3, CPPED1, TRIQK, NGLY1, CXCL8, GRB10, RIGI, RHOBTB1, ADGRV1, VIM, MBP, C2, FPR3, FAM241A, LAMTOR3, EMP1, LILRA2, ACSL3, CHD2, SYNGR2, S1PR5, GAP43, PSEN1, MAN1C1, GIMAP6, SLIT1, SFR1, TRIB3, OSGIN2, FAM78A, SASH3, DNAH9, F12, CCDC50, SCG3, MPDZ, GLIPR2, RGS5, FXYD5, KIF21A, RAB3GAP2, LHFPL3, H2BC12, XPO1, CYBA, DOCK2, GPR160, ETV1, OFD1, CLMN, SNAP25, PHLDA1, AKAP12, DRAXIN, RYR1, MCM4, PDLIM3, ABHD15, SAMHD1, CD86, NINJ2, DOCK8, CLDN12, ACSL5, FCER1G, C9orf72, PRKAR1A, KCNIP4, TENM1, ANXA4, SMC2, SERPINE2, N4BP2L2, ZFYVE16, OSTF1, SLC16A1, SSX2IP, CHEK1, GIMAP2, CYCS, DOCK10, SEMA3E, MYORG, SYNPO2, MS4A7, BRINP2, KCNT2, P2RY13, SIM2, HS3ST3B1, TYROBP, ANXA11, HNRNPU, INSIG2, PCGF5, MYO1D, HSPA2, GIMAP8, CD47, PDGFC, IL13RA1, TMEM98, SLAMF8, NLGN1, ARG2, SMCO4, PLA2G7, UCP2, LXN, ADGRG6, IFT74, KIN, SELENOP, GRN, HLA-DQB1, RGS6, C9orf40, GPRC5A, SYTL2, VMP1, LTBP1, ATP8B4, DNAJB9, UBE2D3, ST6GAL1, ADORA3, SYNE3, DOCK5, PPA2, GGTA1, SORT1, KCNJ2, POLR2J2, HSPD1, SNX13, CCDC6, ABCC4, BLTP2, REEP3, GM2A, SORD, DEPTOR, NOL3, SOX11, PAQR8, RBP7, GBP5, GCHFR, HINT2, GNG2, IGFBP2, TLR5, ALDH1A1, HLA-DRA, AK5, SLC31A2, ZBTB35, PURB, MAN2B1, TMEM273, SNTG1, GLMN, PDK4, SNCA, PCDHB3, ADGRL3, RPL37A, PRDM2, SLC2A1, ALOX5, DSC2, MTARC2, GRIA2, PGAP1, NEURL1B, MAN2A1, HOMER1, CSF2RA, EIF2S3, TMX1, LRPPRC, MGST1, OGFRL1, HELLS, USP34, RTN1, BRINP3, PIGK, APBB1IP, HLA-DPB1, ZBTB20, RUBCNL, RGS10, THSD7A, FN1, RNPC3, STC2, C1QB, FRS2, IL10RA, MERTK, LIMCH1, SPOCD1, EVI2A, KLHL9, JAK2, RASAL2, GOSR2, SPTLC2, MREG, NCF4, SLC2A3, TBC1D12, TRMT13, IKZF1, SLCO3A1, FUT8, JAG1, BLNK, CEBPA, MPEG1, TJP2, ABTB3, CTH, OTULINL, CITED1, MYO1E, EDIL3, IRF8, ACP5, CD37, HOXA3, MAST3, PDK1, CDK2, C1QA, GJB2, NUP58, CYP3A5, PPP1R3C, CBFA2T2, COA1, FGFR2, FYB1, TLR7, EMP2, MAFF, ITGA2, SMIM3, SLC40A1, MTUS1, MBOAT1, MS4A4A, IFI27, TLR1, ZNF395, LAMP2, CAPS, SHMT1, SERPINB9, UBE4B, BMP2K, MTAP, ENO2, GPRC5B, CSF2RB, HACD4, PPP1R15A, LIMS3, PAIP2B, SSBP1, CFLAR, TRIB2, TAF1D, PLD1, GREM1, ERLIN1, MSR1, EMB, PTGES, IFIT2, CPVL, STON2, IGF2BP3, CYYR1, LPAR5, SNRPA1, CDK13, SIGLEC8, DEPDC7, FRYL, PRR16, CCND2, EFHD1, DAB2, ZMYND10, ASTN1, HLA-DOA, MICAL1, AGPAT4, SLC27A6, ROBO2, CNTLN, MNDA, IGF1, TFDP1, CA4, DUSP5, HLA-DPA1, TRA2A, UTRN, GAPT, IFI30, CASP1, SIGLEC1, CALD1, BCKDHB, PLEKHA7, LMO4, PLBD1, DHFR, ERP27, STAMBPL1, UPP1, RBBP4, HENMT1, PDCD4, PLCXD3, ALKAL2, RNASE6, SELL, XPOT, GPATCH2L, GSN, PIK3C2A, ANTXR1, SNAP23, RBM24, APLP1, SLIT2, AK1, MYRIP, LAPTM5, NT5DC1, HDAC9, STC1, MAN1A1, HILPDA, ITGB5, GPR65, NAT1, ART3, PTER, H3-3B, C1orf198, PLXNC1, SCIN, SLCO2B1, PBLD, TRIM59, HLA-DMB, LMO2, RPH3A, TREM2, PLAA, TNFSF10, ATF3, ELOVL1, KCNE4, EN1, DIPK1A, CCNE2, TRIO, F11R, EFCAB3, RCSD1, AGA, PYCARD, LYZ, CPE, TAF9B, TRPM8, MIDN, CBX3, PPIF, EZR, CAPG, TIFA, BNC2, PHACTR2, ADAM10, SGMS1, ADA2, CD74, PAQR4, HEG1, SAMSN1, CLIC4, SLC44A1, HPSE, VEGFA, EIF4EBP2, ARID2, FREM2, C5AR1, ANKRD28, FUCA1, RAB11FIP3, PPP1R13L, REPS2, DENND1B, PEX6, MEIS1, RIMKLB, ST6GALNAC2, TMEM144, LDLRAD4, FOLR2, EPSTI1, THEMIS2, AGPS, ST8SIA5, TFPI, PELI2
Column: 1476-4598-9-234-S1.XLS-Table_S4-symbol

Genes (655): RASGRP2, CRNKL1, WASF3, NUDT16, MLF1, CYP46A1, TMT1A, BLTP2, CCNI, TNFRSF11A, RRP7A, GCNT1, MBOAT2, SLC4A4, ARHGAP35, RNF157, API5, UTY, WIPF3, PRKG1, BAALC, IZUMO4, ZFX, DLC1, TLCD4, KLHL7, FNBP1, SLCO1A2, RPL37A, FRMD4A, CDC14B, ALDH6A1, MT1M, ZNF521, SLC1A3, CLIP4, MAP1B, P2RY1, PLA2G5, ARHGAP32, KCNJ10, ELF1, ZWILCH, LIFR, SLC4A7, MEGF10, GRM3, MYO10, SORBS1, FIRRM, KCNG1, KLHL42, SGPL1, ALPK2, SLC25A16, FCRLA, TPST2, RPL38, RIT1, ORAI2, PLRG1, DDHD1, ACOT7, CDC42, CHDH, NFIX, NCAN, HTRA1, PREX1, SMAD1, BRD4, UCHL3, MSI2, RARRES1, DLG3, SCD, USP9Y, MSANTD3, KAT2B, SLC25A13, DUSP5, RALGPS2, ZNF765, HAPLN1, ATP1A2, GLA, MOCS1, TTC39C, HHATL, ARGLU1, CFAP276, RHOJ, NPNT, PTPN3, MCL1, MEGF8, ZBTB16, JPT1, CTNND2, NOL7, COL28A1, SLC6A1, ZCCHC24, HEPACAM, RSPH10B2, MTURN, ANGPTL2, MAP4K4, ASS1, PDE7A, PLK4, WSB1, PLXNA2, KANSL1L, MGMT, ATP6V0E1, TUFT1, ARHGEF7, ZNF586, EEIG2, SPNS2, RARS2, EMCN, LYPLAL1, COBLL1, BMAL1, AACS, CDYL, UBE2I, SRI, TRIM4, PTPRA, TPCN2, TMTC2, SLC17A6, ENC1, CLDND1, CDC42SE1, EIF4E2, RPS26, PUM3, CDH4, CD36, LRP4, SLC44A2, CNDP1, THBS1, CDH13, INSYN1, BOC, ARMCX5, NEXN, CSPG5, GATM, SLC1A2, ORC5, MASTL, ANK2, CHEK2, PCGF3, HIF3A, TSPAN13, WDR5B, ADORA1, SETD6, FAM168A, SLC25A23, GBP3, MAP3K9, RELCH, MTTP, SLC19A2, LIMD1, PRRG1, IRX1, ABRACL, ATRNL1, HSD17B6, RBPMS, MPEG1, PHF5A, VLDLR, METTL21A, TSHZ2, SEMA5A, ZFYVE21, PRDM16, MTSS2, PSD2, ANKRD13A, PKIA, DENND2A, FGFR2, GLI3, CKAP2L, ARHGEF26, BBS2, GLUD2, EPHB2, SNX14, S1PR1, HEXA, RRAS2, SLC8A3, DCHS1, CXADR, ASPA, E2F3, MGAT4A, EME1, IP6K2, ARAP2, MRPL19, PAK1, RPLP2, SCAND3, DTNA, ADGRL1, ZNF70, NPAS3, NEXMIF, TRIM2, NAPG, CFAP263, KLF15, COA6, ZEB2, MMD, SLC5A3, SNTA1, UBALD2, PLAA, RGCC, GABBR1, VNN2, PSMA4, NELL1, HDAC11, PAG1, SLC43A2, IKZF2, KLHDC9, RUFY3, CCDC184, ALDH5A1, NGFR, ACSBG1, RIDA, TIMM23, RIC1, KTI12, GALNT1, VIM, NF1, ZNF468, GPRC5B, RPL14, BBS1, MIS18A, LHPP, HAPLN2, DRC8, S1PR5, PPIP5K2, EBP, SAMD4A, ITGA6, CYBRD1, PAQR8, RGS16, FOLH1, FOLR1, GSTM2, PHLPP1, MTAP, HSPA4, SEMA6A, LGR6, VRK2, GYG2, PIK3C2A, BMPER, TP53INP2, TM7SF3, TP53BP2, HOGA1, MKLN1, POLE4, CMTM4, COL23A1, ARG2, ZNF814, REEP6, PTPRR, CTSV, BORA, EEF1D, ADPGK, SMG7, N4BP2L2, PSMB4, CLGN, MT1HL1, PELI1, RBPMS2, BRD3OS, RGS20, GJB2, PHTF2, HCCS, SSBP1, RPS11, TRIT1, JAML, MTARC2, DPYSL5, SAR1A, GPR37L1, ZFY, C2orf72, SPSB1, ARHGEF9, TRIP13, NEK6, CPAP, USP54, MLLT3, ACSS3, DND1, RAB2A, SNTB1, FAM107A, BBOX1, LYNX1, SH3BP4, CA2, AGPS, ST6GALNAC3, ZDHHC13, PLPP5, HOXC6, UCHL1, RGS8, HPS1, HPR, GAREM2, RASAL2, LRP1, KLRK1, GKAP1, ATP5F1D, KCNIP1, SUSD1, MMUT, LHX2, UBAP2L, ZWINT, PTPRO, RRBP1, DDR1, PAX6, TMEM182, ATP5MC3, PRR18, MBNL1, ISG20L2, TMEFF2, NR2E1, TMEM39A, SPTLC1, NATD1, CCND2, DGKG, MEX3B, NRDC, PLCE1, BDH2, LAPTM4B, FAM181B, NTM, POLR1F, NUP42, RBM3, ARSF, TBC1D9, MAPK8, ZFP28, RGS5, CLIP2, ASAH1, EPB41, SDCBP2, AKAP9, CAB39L, GLS, NDRG2, CLASP1, MARK1, FAM3A, UBXN6, FGFR3, NFIA, OSTM1, NUDT15, CCDC150, ZCCHC10, ELOVL2, CST4, SLC27A1, NCAM1, ENTREP1, CMBL, YAP1, FBXO32, VAMP5, MED29, TMED3, MTPAP, CKAP4, RBM15, PLPP3, PGCKA1, PLPP6, PCCA, CST3, MYO5C, JOSD1, RAD51AP1, AREL1, ITPRID2, GLRX3, TUBB2B, VRK1, MRPS26, PIGP, MAP3K5, NTSR2, EXOSC1, NEUROD1, RBIS, FGFRL1, C9orf72, HLA-DRB4, PCLAF, CNTLN, SCPEP1, EML1, SLC37A1, TXNRD1, LIAT1, XPO7, EMILIN3, SELENOP, CDKN2A, SAP30L, NUCKS1, GSKIP, SIGLEC1, KDELR3, ZIC2, CCDC6, SPX, FLNC, HOXA10, PRCP, HNRNPA2B1, TFCP2L1, PGBD5, ZNF789, CNPY2, ZDHHC21, CCDC77, BATF2, BAMBI, ITPKB, GMEB1, PAQR6, MAGEE2, THOC5, NUDT5, LY6G5C, DNPH1, MANEAL, WWOX, LRRC37A3, CLEC4A, DCP2, DDX21, EBF3, PRXL2A, ALDH1L2, POLR3C, PON2, TBL1X, EPAS1, TFEC, SLC15A2, GSTM3, PAICS, CPNE5, GLCE, PON3, ABCC1, IRAG1, VAX2, ERBIN, CADM4, NHERF1, GSTM1, CLDN23, PLSCR4, NUP58, SEC14L1, CTH, TMEM170A, ULBP2, TPM3, ATP13A4, TUSC1, RGS6, KNSTRN, ZFR2, RYR3, SMIM7, SLC44A1, GFPT1, GTF3A, NR2C1, DDX3Y, SEZ6, ARHGAP6, ADGRG1, SLC38A3, GJA1, GCNT2, GABRQ, PPEF1, KIF23, TMEM144, SORCS2, OBSL1, FGF1, STOML2, UHMK1, OLFM2, ATF5, PDE4D, DMXL2, MFAP3L, MAPK1, DOCK1, HPRT1, JMJD1C, RPL27A, MEF2A, CELF2, IGF1R, LIX1, SNAPC3, TTF2, UGGT2, TP53I3, BAZ1A, RFX2, PDS5B, TMEM145, MAST4, LPGAT1, GNG7, AIF1L, RGMB, MYO6, SPRED1, SLC6A9, ZNF280B, GPAM, DAAM2, AURKA, FABP3, NUP50, HEATR1, RAB3B, NACC2, IL7R, JAKMIP2, RRAD, LEPROTL1, IL17RD, TDG, ST6GAL2, CXCL12, FGD3, FBXO9, DDAH1, NFIB, BMPR1B, KCNN3, UBE3B, GPATCH2, AHCYL1, ZMYM2, WDR49, MYBPC1, MT3, ALDH4A1, ZNF846, VAMP2, MYO5A, PCDHGB7, GNAS, MFSD8, IDS, EIF1AY, RPS4Y1, C6orf15, POPDC1, LRRC2, POSTN, RASA3, TSC22D1, NHLRC3, GLG1, ASCC3, CYB5R4, ACSF2, AASS, BAX, GRB14, ZHX3, RPS27L, GPR37, FAM50B, SLC48A1, LMO2, GLIS2, PBDC1, OCIAD2, ZNF385A, TSC22D4, TXNDC17, PHKA1, TPGS2, MARCKS, MAP4, LRRC3B, MATN1, CENPU, ATP1B2, NRIP3, HOPX, RASGRP1, ATP7A, AMMECR1, LGALS8, PCDH7
Column: 1476-4598-9-234-S1.XLS-Table_S7-symbol

Paper: PMC2944185
